Paper: PMC9845279
Source: Rummagene, which extracts columns of genes from supplementary tables. Genes are given as human symbols even where the study used another organism, and not in the table's order.

Column: DataSheet1.docx-0-Protein-coding_genes
Caption: Click here for additional data file
Genes (27): NLRP1 NLRC4 CASP8 CASP1 CASP6 IL18 GSDMC PYCARD TIRAP ADORA2A ZBP1 GSDMB DRD2 GZMB PTEN IL1B ZDHHC1 PRKACA GZMA CASP4 AIM2 CASP5 ADORA2B ADORA1 CASP3 GSDMD GSDMA

Column: DataSheet1.docx-0-Protein-coding_genes_1
Caption: Click here for additional data file
Genes (28): UBR2 NEK7 OSM ADORA3 DHX9 HMGB1 TREM2 ELANE NAIP TRIM31 SCAF11 PECAM1 DDX3X TXNIP CTSG FOXO3 STAT3 GBP1 MEFV BAX TP53 NLRP9 TRIM24 METTL14 SESN2 BAK1 SIRT1 NFE2L2

Column: DataSheet1.docx-0-Protein-coding_genes_2
Caption: Click here for additional data file
Genes (27): CHMP3 CRTAC1 PRDM1 CHMP4C VDR CHMP2B MAPK14 PTPN11 TET2 CHMP2A IFI16 SNIP1 BRD4 CTSV PKM CHMP4B SMIM1 AGER MLKL APOE IKBKE GJA1 ANXA1 CHMP4A SEZ6L2 CHMP7 SDHB

Column: DataSheet1.docx-0-Protein-coding_genes_3
Caption: Click here for additional data file
Genes (27): TRIM21 NLRX1 USF2 NDUFA13 EEF2K SETD7 HTRA1 IKZF1 CEBPB FGF21 TLR2 TP63 CASP9 GPX4 CD274 IRF1 FPR2 TFAM CYCS MALT1 IL32 BSG PAK2 IL1A IRF2 MMP1 SLC30A7

Column: DataSheet1.docx-0-Protein-coding_genes_4
Caption: Click here for additional data file
Genes (27): PRMT5 UCP1 NLRP2 PLCG1 IL6 HDAC6 STK4 PTGS2 ICAM1 IRF3 ABL1 ELAVL1 MST1 NLRP7 EPHA2 GSK3B MPEG1 TSLP TLR3 NOD2 STING1 SQSTM1 TREM1 NLRP6 CDK9 PJVK PRF1
